Gene lists read by software from the paper's tables and supplementary files (Rummagene). Names were converted to human gene symbols, whatever the organism studied; row order is not kept.

Genes (735): TNFSF10 OR4D6 CD14 TNFSF11 CSF2RA DRD5 KRT2 IL22RA2 S100A8 CCL1 PIK3R5 CD40 IL21R SOST NKX2-1 PIK3AP1 CACNA1I GPC3 CYP1A1 RAC2 CCR1 MUC4 CCR4 GNG4 CACNA1D SLC5A7 SPP1 DACH1 FOXP3 FMO3 CD80 ADAMTS2 TYMP NEUROD1 AGXT CD180 NCF4 CD5 GABRA6 CYSLTR2 NPY5R COL1A1 CXCR5 DNAH8 CYP27A1 NRP2 NMUR2 CACNG7 TRAT1 LY96 GBP1 TPH2 CHRNB2 KCNMB1 CCL7 FGF7 CCL18 PAPPA ATP1A3 HCK LMOD1 SECTM1 PRL CCR2 GABRA5 LRAT SPTBN4 CD209 CSF1R CHRNA4 CFI MCHR2 UGT1A1 C4B FGF1 CCL20 AXIN2 CCL8 IKZF1 DBX1 OVGP1 DPYSL4 IFITM1 CXCL1 CLEC5A ADH4 FGF10 TNFAIP6 REN RXFP1 GPBAR1 ARHGAP15 SNAP25 CASQ2 EFEMP1 KNG1 CCL21 LCE1D TNFRSF17 CD72 TNFRSF11B GLP2R HPSE2 ADRA2C FABP4 PDGFRA SLC18A3 SEMG1 ADIPOQ SGCD SFRP4 CXCL3 RLN3 DNAH9 CPA3 FSTL3 PDE4B TYROBP ADAM12 SLC11A1 TSHR CXCL13 OR2L13 OR2AT4 C8B MYH11 RGS1 SPN KCNH5 IGLL5 EBI3 OR5AU1 EDN3 SIGLEC11 KCNH8 F2RL2 RGS7 P2RY6 COL2A1 ADCYAP1 COMP CD74 TG ARG1 FEV TNIP3 NEUROG1 CCL3 LILRB2 ARSJ IL5 CTSG CAMK2A MFAP5 IGFALS CD300LB VAV1 COL8A1 LTF AOC2 PTX3 SELPLG SLC2A4 CMA1 CHGA CR1 ELANE IL2RB MYOG ATOH1 ADAMTS12 RAB3B SGCA BEX1 WNT7A COL8A2 DNAJC6 CDH10 CD8A PDCD1 DDC GNGT2 CD48 RCVRN ITGAD ADH1A LAG3 ADH6 FXYD4 RIMKLA HTR2A TNFSF4 UGT2B11 IL21 CCR5 CDH11 MMP20 BIN2 COL11A1 IL7R TLL1 SERPINB4 PTGDS PRKCB FMOD CR2 OTX2 BTK GLP1R CCL11 TF TAC1 OSM AIM2 SCN2B DACH2 MYLK3 PTPN22 IDO1 HAO1 SLAMF1 CD38 CSF2RB UNC13A ASCL1 MMP11 FBLN5 BAAT OR9K2 FGB IL11 FLT3 ATP1A2 FUT9 KLF9 C5AR1 SPTA1 CCL2 F13A1 NPY TNFRSF9 NCAN MLC1 CXCL9 GPR68 GNAT3 MYL1 FBP2 HAVCR2 CASP5 KCNMB2 TIMP2 CYP2B6 GPR18 PLAT GPC5 IHH ANKRD1 IFNB1 CCL25 KLK2 CD36 FAS IL12B CD7 RAG2 BSN DAB1 MAP4K1 GHRHR SLA SPARC CCKBR COL10A1 NOS1 COL5A2 POSTN QRFPR CRMP1 PLA2G2F CXCL11 SOCS1 NCF2 FCGR3A MMP7 C3AR1 CALCB PNOC GRAP2 ADRA1A WNT8B KCNH6 LCE1E LUM FOXN4 ITGAX ITGAM SIRPA FYB1 CHRM4 NLRP3 IL33R TNFRSF4 PCK1 PPP1R9A PTGFR TNFAIP3 GABRA2 THBS1 SCG3 HSD11B1 CD22 KCNQ2 HLA-DRB5 HCN1 ISL1 PAPPA2 PTPRC TAC3 FPR2 CHRM2 ESRRG IRF8 CXCL10 P2RX7 CACNG2 CD300E SPHKAP GALNT8 TLR10 SERPINE1 LBP IL15 SMAD9 CXCR1 COL14A1 KCNC1 RASGRP2 NTSR1 IL18RAP SRGN ZAP70 GRM5 CD226 GSTM2 ITGAL LYZ DPYSL5 TAGLN HES6 IRF4 GRIN2C CH25H LEFTY2 EOMES OR1N2 ITGA5 CXCL12 CCL22 PROKR1 WNT9B GALNT13 CFHR5 FMO2 CPLX2 KISS1 MMP9 ACTG2 C1QC C1R MSC ERBB4 CD40LG AOC1 MSR1 SPON2 MMP2 ISG20 FGF19 DOC2A CD86 DPYD FFAR3 FCER1G TGM2 PLN FN1 LAMA3 PDCD1LG2 LAMC2 CYTIP HEPH CD79A UGT1A8 COL6A1 WNT5B HELT FPR3 LTA CLEC1B CCL5 SLA2 GPR65 PSTPIP1 F3 IL27 AOX1 CYBB IFI30 NGFR FCER2 C3 CCL4 RUNX3 FPR1 NEUROG2 GZMA HGF GAS6 PIK3CG CDH7 LIN28A CD70 CTSK TLR6 F7 TBX21 GABRB3 SIGLEC1 B2M SP7 SORCS3 MMP3 PTGDR2 MYL2 LMX1A ACAP1 CD274 HTR5A CALD1 CFD TNFRSF8 IFNG HSPB2 IL12RB2 P2RY12 TREM2 CXCL6 C4A HLA-A CNTFR SCN5A UBASH3A VCAN SLPI CSF2 ELSPBP1 KRT1 MUC13 SOD3 IFITM3 CYP2C9 GHRH FCGR2B PGR VCAM1 IL24 STAT4 IL20RB IL33 MEFV FABP1 PTGER2 KERA OR2L2 LTB TLR2 GCNT3 CD28 SULT2A1 RPH3A ITIH1 IL6 ROR2 MYOD1 KCNA4 VSTM1 MC3R CHSY3 TAS2R1 TNFSF8 PTGS1 TNFRSF13B PRF1 CD8B BOC ARHGAP9 MMP10 CCL19 C8A SORBS1 CXCL2 HLA-B CYP2C19 GNG8 LOX CD3D CD4 FBN1 ZP4 DDR2 CD79B GCG PRELP RGS4 PON1 ABI3 TIMP1 ADRB3 CD69 IL2RG HPGDS SOD2 STAB1 IL2RA STRA8 CRLF2 KCNE4 GPR55 GRIA4 CCKAR C1QA HAO2 TNFSF13B CYP2C18 CDH17 LCK ARHGAP36 FUT5 PSMA8 SPIB DES PLAU KCNA3 NOX4 VSIG4 FASLG CD44 KCNC2 COL1A2 MFAP4 MT2A IDO2 RDH8 POU2AF1 HBEGF ABI3BP FMO1 EYA1 RGS2 S1PR4 LHCGR DRD1 CXCL5 GAD2 CNR2 GPR132 PLA2G4C TAGAP ICAM1 PTGIS CCR8 NCR2 CASR NNMT KLRC1 UGT2A1 TLR1 MMP8 KRTAP21-2 TLX2 SELENOV SERPING1 PAK5 BLK CXCR3 IL15RA CD3G APOE PHOX2B SFRP2 DCN CYSLTR1 IFITM2 NPHS1 CGA IGF1 KIR2DL4 NRG1 DOCK2 PDE11A DPT CD27 KCNV1 CHAT UTS2 TRDN CD84 PTGDR HLA-DRB1 WIPF1 C1QB CD19 SLC22A2 CFP INHBA LYVE1 KLRD1 P2RY13 GGT5 CX3CL1 IFIT3 CCR6 NEUROD4 RHOH OR4A16 HTR6 CSF3 NPBWR1 CSRP3 COL19A1 MASP2 TGFB3 MYL9 CIITA AXL CTLA4 ACTL6B PAH ARSI OR7E24 TLR8 GSTA2 UGT1A4 SH2D1A NR5A1 GRK1 OMD P2RY10 KCNA1 GABRA1 VIP HLA-DQB1 AMPD1 GRM3 WNT2 OR52N4 FOXJ1 CYP1A2 SPHK1 IRS4 SIRPG CD2 HDC ITK HK3 ERVW-1 SERPINA1 OR10H5 SH3GL2 LPXN MYOCD COL6A2 MUC5B SLC32A1 CSF1 RELN PDYN DOK2 CTHRC1 PLA2G5 OR52E8 LCP2 SPI1 FCGR2A SSTR3 COL16A1 IFNL2 CD1C PEX5L CCL13 OGN BIN1 IL12RB1 IFIT2 MUC21 FGD2 JCHAIN MC4R CXCR6 RGS18 NKX2-2 ITGB2 C4BPA KLRC2 NKX6-1 CASP1 MAPT BIRC3 COL3A1 VEGFC TBXAS1 FCER1A COL5A3 CD3E PDPN IRF1 ODAM ACTA2 APOA2 UTS2R BDKRB1 ACY3 PLD4 FGF8 ICAM3 RAMP1 C4BPB MYLK GABRA4 F2 DAZL GSX2 ACTC1 CCL23
Column: jcav13p0496s4.xlsx-Sheet1-Table_S4_Degree_of_correlation_network_in_10_cancers
Caption: Supplementary table 4: Degree of correlation network in pan-cancer  Click here for additional data file

Genes (296): CCL13 UNC79 TAGAP PLA2G2A IL2 FGB FOXP3 OR52N4 KLK2 CD3E BIRC3 CXCL9 ICAM3 PIK3AP1 CGA LIPG CSF2 POU2AF1 ALOX15B IL7R CHRNA4 CXCL10 CYBB CD48 CD80 INHA PMCH CTSG CD86 HLA-DRB5 UGT2B7 INHBE SULT1E1 OR1N2 PIGR BTK CD27 CXCR5 HTR2C CACNG7 CD79B MUC17 CD7 NPY CSF3 VCAM1 DEFB1 C1QA FYB1 SRGN SIRPG TNFRSF8 RASGRP2 MMP1 LTA NTSR2 PRKCG KCNQ2 PIK3CG CCL18 CD3G ARHGAP9 GZMA ZP2 ADH7 SLA RYR2 CD8A SYCP1 CD3D GSTA2 TNFRSF13B CD209 TLR10 CD84 IL2RB TRAT1 PNOC CCR1 CCR5 C1QB FCER1G CXCL11 GHRH PLA2G4E CCL17 SNAP25 LCP2 CD38 CD4 ALDH3A1 IL12B OR52N2 UBASH3A KLRD1 CCL7 DOCK2 ADRB1 FGR IL12RB1 PRF1 KCNH6 GPR18 SLAMF1 PTPRN CSF2RB PRDM14 IRF4 CCL21 CHGB HCLS1 CCL5 CD79A ACE2 TBX21 GHSR ALB PDCD1LG2 MMP8 NOS1 VTN CD247 PRKCB CCKBR RGS18 IL21R CHRNB2 CHGA STAT4 LBP AKR1D1 HRG DRD1 CXCR3 CARD11 TNFRSF17 CD14 IRS4 KLRK1 KLRC1 CPLX2 LIPF CMA1 GBP1 ANK1 NPBWR2 ODAM P2RY10 CD19 GZMB LHX8 NKX2-1 SSTR3 CD1C KCNA4 NCF2 FPR2 TLR8 TLR7 PDCD1 DPP4 CIITA IGF2BP1 NTS SCG3 CYP2A13 TXK IGLL5 CD244 CCR6 DLX1 TNFRSF9 LIN28A XCL2 EGFR CXCR6 UNC80 P2RY13 KCNA3 CCL19 RSPO1 GABRA1 CD2 LCK SELL CHRNA3 JAK3 CTLA4 TRH CD40LG NRCAM UTS2 TNFSF13B CCL8 CACNG6 LTB SST SCG2 CRH CTSS CD8B CCR4 HRH3 FCER1A MAP4K1 LGR5 SPI1 KCNC1 ITGB2 GABRG2 ARHGAP15 SHH GSTM5 LAG3 ZAP70 PROKR2 CCL23 IL1B CD300E HLA-DQB1 IL2RG IL9R CD180 MUC7 C3AR1 SSTR5 FGA SH2D1A MUCL1 PLD4 CD5 CCR7 SERPINB13 HLA-DRB1 SOCS1 APOD EBI3 P2RY12 FPR1 DOK2 CCR8 CD74 GPR55 TNFSF8 IL18RAP GAD2 PTPRC FPR3 TNFRSF1B CD226 SPIB HCST S1PR4 GPR65 SPN ITK CCL2 CCL4 CHRM2 CD300LB CD28 GRAP2 CCR2 IL2RA SLA2 FCER2 PENK JCHAIN FCGR3A IL21 BLK SERPINB4 XCR1 OR10Q1 CALCB SFTPA1 C1QC SEMG1 FASLG SYCE1 SELPLG NCF4 FGD2 IRF8 TYROBP CNR2 CR2 SIGLEC1 CSF1R APOA2 GFI1 IFNG SIGLEC14 LYZ CD69 EOMES
Column: jcav13p0496s4.xlsx-Sheet1-Unnamed_2
Caption: Supplementary table 4: Degree of correlation network in pan-cancer  Click here for additional data file

Genes (414): CCL19 CCR5 CD3G CYP1A1 CCL8 TLR7 FGF10 CXCR1 HLA-DRB1 KCND2 IL18RAP CLEC4M CYP7B1 RXFP2 GABRA4 FOXL2 HSD3B2 GAD2 DRD5 GPR18 IRF4 MMP13 HTR2A IL12B ERBB4 CD86 PRSS1 INSM1 CYP3A4 CCL18 PROK2 CXCR6 CIITA HAND1 ICAM3 ANK2 CD74 P2RY10 APOE GALR1 TRAT1 IL2RB TNNT3 CD7 CD244 DOK2 HLA-DRB5 EOMES P2RY13 CACNG3 IAPP DPYSL5 HCAR2 COL11A1 SPI1 IL1B OR52N4 CSF2RB LIPC CR1 HPGDS CCL3 HP EPHA5 HBZ SH2D1A ADCY8 KCNA3 NTNG1 TREM1 ARHGAP20 TLR1 SUCNR1 OLIG2 TNFRSF9 CFHR1 SFRP1 PDCD1LG2 CCR4 CCL2 ITGB2 RSPO2 GRIN2A CD84 IGF2 PTPRC CD79B COL19A1 CCL1 CCK ACTN2 INHA GZMA GUCA1A CXCL9 CD2 AHSG CD163 TCN1 UTS2B SLN SLAMF1 IL2RA UGT2B4 DCC FCER2 CDO1 CR2 CD274 LY96 IGLL5 FPR1 TNFSF13B CTSK THBS4 C1QB IL5RA KCNQ5 CHRNA4 VSIG4 TLR8 CD22 PIK3CG CD3D HCAR3 SFRP4 CNR2 FGF21 CXCL13 FOXP3 CD180 OSM DPYSL4 PTX3 ITGAM CCR7 MUC16 CXCR5 GALNT15 BTK FPR2 RAMP1 LUM SELL CCR8 SULT2A1 PROK1 CFH FCGR3B S100A8 KRT14 CSF3R AVP HTR7 FEZF2 RASGRP1 KCNA1 CD3E TYROBP PTGDS MGAT5B NKX2-2 CPS1 TNFRSF17 MUC2 SFTPA1 IGFBP6 NCAN COL10A1 TNFRSF18 CYSLTR1 SFRP2 POSTN PRELP LRRC4C FBLN2 NLGN1 CACNG2 TACR1 HLA-DQB1 CCR2 MC4R CRHR1 IL7R IL12RB1 CXCL5 ALOX15B SSTR3 C1QC SLC32A1 CCL7 CHGA GALNT14 RGS18 SERPINB13 HRG FPR3 THBS2 FCN1 LTF RHOH CD209 C3AR1 LY86 ITGAX CACNA1B DAZL MMP3 XCR1 NTRK1 FABP4 CYBB MAP4K1 P2RY12 MS4A2 APOB SERPING1 PPBP BAAT KCNIP1 TNFRSF13B SLA IDO1 CCL21 IFNG CSF1R DPYS DCN FCGR2B UNC5A KERA RIC3 TBR1 IGF1 FGF7 PTGIS POU4F2 CXCL6 IBSP NR0B1 DAZ1 CD4 ADIPOQ CNR1 ADAM12 CLEC5A CD69 ADH7 MFAP5 SRGN HCLS1 GCGR SULT1E1 FCGR3A IL13 IL6 TLR10 LRRTM2 GNG8 CCKAR NCF2 RORB ACTL6B MMP9 TAS2R50 SIRPG NKX2-1 DGKB CXCL10 MASP1 CHAT CHRNB2 MSR1 FFAR2 ADH1B RGS1 PIK3R5 SCG3 CXCL11 CD226 ITGAL TAGAP HK3 BLK TSHR ITK MEOX1 NRG2 SPTA1 PYY ADCYAP1R1 KLRD1 ALDH1A2 CD8A PAX1 KRT5 EPHA6 SNAP25 C3 PAPPA2 CD14 SERPINB4 MGAT4C LHX8 HRH3 RETN CALCB CGA CTNNA3 TBX21 GALNT13 SLC12A1 CD300E LSP1 BMPR1B ARHGAP9 FYB1 MDGA2 CYP1B1 IL21 CD79A CD247 SIGLEC14 NRXN1 FMO2 FMO1 SELP VSTM1 GPC6 FGF6 ADAMTS2 EFEMP1 HS3ST2 JCHAIN CYP7A1 CCL11 PLN CTSG KCNB1 MMRN1 NR1H4 KCNA4 TGFB3 GREM1 HRH2 PRKCB C1QA CCL22 OR13H1 EBI3 CACNG7 PTGFR CD300LB ESR1 COL20A1 RSPO1 GPR65 CHRDL1 GFPT2 LRAT POMC SPP1 CMA1 ITGA2B LHCGR CACNG6 CCL4 AVPR1A TREM2 CCL25 CCL13 TLL1 PTH2R OMD POU3F1 ARHGAP36 SST IL21R NEUROD1 FCER1G RELN GDF6 CD80 APBB1IP MTTP WNT2 FGR SFTPC TLR6 CCR1 PNOC OGN CD48 HRH4 DOCK2 MMP8 SIGLEC11 CCL5 DSE PDE6G CD28 DPT IDO2 EGR2 HCK MMP2 CCL17 ELSPBP1 SLC14A2 CNGA3 MMP1 OLR1 LCP2 COL8A2
Column: jcav13p0496s4.xlsx-Sheet1-Unnamed_4
Caption: Supplementary table 4: Degree of correlation network in pan-cancer  Click here for additional data file

Genes (555): NELL2 SPI1 CXCR5 IL1A ANXA1 CHST6 GLDC HLA-DRB1 AWAT2 TREM2 SLC4A1 SLC16A8 HCST PAK3 CHRM4 PNOC CYSLTR1 CDH12 GPR68 C1QB B3GNT7 SIGLEC1 UTS2R C1QC HS3ST6 CD28 SLC5A1 COL23A1 GCGR CRLF2 GLUD2 CYP2S1 PAX5 PDZD7 BAG4 RET SIGLEC14 WNT10A CEBPA ALDOB GHRL DPYSL5 HOXB4 NEUROD4 FASLG CCR6 PIK3CG TGFBI DNAI2 NFATC2 CD79A SCML2 CXCR1 SECTM1 IL34 HK3 MS4A2 AGRP COMMD3-BMI1 KCNB2 TNFRSF13B TNFRSF9 GATA1 RGS18 PDCD1 OR7D2 PKP2 VCAM1 KCNF1 ADCYAP1 MYBPC2 ITGB7 PTGER2 SPTA1 PRLR PTGFR ITGA2 NPY1R PLD4 OR2W3 CTSG AVP GPX2 ADCY8 BATF3 EDARADD CATSPER1 GPC5 LTA MARCO SIRPA ODC1 FOSL1 IGF2BP1 ELANE KREMEN2 PLA2G5 CCL17 CLEC5A TWIST1 KCNN4 ALOX5AP FGF10 SELL CCL28 ABCC2 PRKAR2B CLDN6 CD69 RAET1G DCT LPAR5 CXCR3 IL1B TNMD ITGB2 NEB GZMA PDE1C SH2D1A SOST ACKR2 TRAT1 CCL4 CLDN16 LY96 EDAR ALDH1A1 IL24 DRD2 FGR CLDN18 KISS1 CD80 WNT3A DOCK2 F13A1 PTGDR CHRNA1 CD79B TNNC2 HTR6 CD3G TLR8 NPFFR1 PTAFR RGS7 OR52N4 GPBAR1 IKZF3 EN2 P2RY4 SCGB3A2 GPR65 DOK2 NLRP3 FABP6 GALNT5 KCNA2 NMNAT2 MMP10 TNFSF13B PDCD1LG2 SSTR5 AQP1 CD8A PTGDS CPA3 IL22RA2 ITK CBX2 SERPINA5 MMP13 EOMES MSX2 MC4R SSPN CCL3 NTRK3 CRHBP NCF4 CXCL6 CHGB ADORA1 CYP2A13 DAPP1 LPL C1QA FXYD1 CYP1A2 CD44 HLA-DRB5 EDA BIRC3 RGS1 CDH2 SLA IL7 P2RY12 C4B DST XCL2 PRF1 P2RX7 EGR4 GNRH2 TCN1 MDGA2 HAO2 PRKCG KCNJ5 IL10RA TNFRSF13C GRM4 RXFP3 GPD1 TYROBP TNFRSF17 CHRND ITGAD PDE6G FCER1A PLAU TLL2 ARHGAP30 RORB CD19 LIPG PPBP INHBE OMD CTNND2 SERPINB4 PHOX2B BLK HYKK IL7R FCGR3A INHA CD3D CX3CL1 CCL21 GPR18 MUC13 SLCO1B3 ZBP1 CNR2 HRH2 CPS1 GFRA1 FGD2 ETNPPL ADRA2A NLRP1 REN PLA2G2F NRG4 HTR2B IDO1 CD22 UTS2 IL12RB1 FAS NR1I2 NPW PDPN GBP2 OR51B4 MCHR1 ITGAX ADRB3 CSF1 DHRS9 EPHA7 CTSK IDO2 AVPR1A CLDN14 IL18R1 ADGRV1 WNT7A DES PRSS1 SLC9A3 F10 CSF1R TNC RASGRF1 TUBB4A AGXT FPR2 CHRNA7 FGF9 SELPLG PRL COL17A1 HTR3E CBR3 KLRC1 P2RY13 CCKBR CALB1 FOXL1 ADCY10 RAMP1 SH3GL2 CGA GPAT2 IKZF1 IRS4 TPH2 IGF2 GRM5 CXCL13 AMHR2 NR0B1 STMN2 TLR10 SPTB FUT7 RXRG CCL13 PSMA8 ADAMTSL1 CXCL11 USH2A ADH1C IL2RA RBP2 HRH3 MUC21 CHRNA3 CD1C LCP2 CYBB KERA IGFBP6 OR1J1 SPN SCG2 ST8SIA1 LY75 LY86 CD86 HTR3A CCL19 CD70 FLT3 SIRPG CYP3A5 HTR1A PRKAG3 HOGA1 CRH CXCL10 CSF2RB FGFR1 HCRTR2 PENK KLRC2 TNFSF8 CYP2A6 CXCR2 SCGB1A1 ITGAM XCR1 NTSR1 PTPRN2 PTPRC ATP6V0A4 CD163 FCER1G PTX3 SHC4 PRPH CALCA AOC1 ABCB11 ESRRB PDE6B PDE6H DPYS COL11A1 TNFRSF8 POU4F1 SIGLEC15 CD7 ZNF311 CIITA PLB1 NRCAM IL22 IFNG MYCN CSF2 PDE10A ELAVL4 LIPF BTK MYH13 SLC16A1 GBP1 COL25A1 IGLL5 NLRP4 CD74 RGS6 ATP1A3 GDF7 RSPO4 KLRC4-KLRK1 OXT COL22A1 TNFSF11 VAV1 ALOX5 COL4A3 GRIN2B FXYD2 HDC HPGDS GLP1R NQO1 CD3E GALNT8 KL RSPO3 CHRM2 COL2A1 GATA4 HCK HBE1 IRF8 SUCNR1 CACNA1S TFF2 CXCL9 TUB OR3A2 CD4 FCGR2A GATA3 LTB LBP DSG1 EDN1 AURKC HLA-G ADAM21 AKR1D1 NMRK2 CACNG8 LDHC ADAMTSL4 IL5RA ENO3 SCN5A TRPV6 TLR2 CDH8 SCN2B CASP5 NPY5R PPARGC1A GSTA3 PGR TAGAP CD40 HTR4 HTR1B MUC12 HBA2 EBI3 PLAT TSLP TF KCNG1 DYNC1I1 SERPINB2 GPR55 CD2 AKR1B10 ARHGAP15 TLR4 ESR1 CALCB CMA1 GSTA1 FLNA HTR3C RGS4 CPEB1 TYRP1 MMP7 SGCG HSD11B1 GCNT4 ARHGAP9 COL7A1 MYH8 MMP11 CCL5 DNAI1 HTR3B UGT2B7 FXYD7 AMPD1 CDH3 OPRK1 LYZ KCNU1 SLCO1B1 IVL HP PRSS3 FPR1 CD274 CD48 ZBTB32 CD27 TBX21 MMP3 PTPN22 EREG STAB2 RSPO1 CTNNA2 CLDN9 OR52N2 ANOS1 CD84 CYP4F3 ATP1A4 CD14 HLA-DQB1 SMAD9 ADAM2 FOXP3 CTLA4 C3AR1 PIK3R5 EDN2 P2RY10 HLA-B HTR7 CDX2 FLG GKN2 CD5 ICAM3 SH2D1B UGT2B17 LIPC PLA2G4A SRGN
Column: jcav13p0496s4.xlsx-Sheet1-Unnamed_6
Caption: Supplementary table 4: Degree of correlation network in pan-cancer  Click here for additional data file

Genes (321): FABP6 CCL23 HDAC9 CATSPER1 ODAM CD8A IL9R FCN1 IRS4 PLA2G2A OR51I1 TNNT3 BTLA CD69 ADRA1B HLA-DRB1 GPR65 PTPRC OR2L13 GCG KCNV1 UGT2B4 CCL18 CD244 DOCK2 CDH17 FASLG GNGT2 RELN GRIN2A FGF20 NEUROG2 CTSG PRSS33 NPY2R INHA PENK LCP2 CD19 IRF4 OTX2 FGF7 NR5A1 POU3F2 CD180 MUC5B MUC7 ADH1B IFNG CNR2 MASP1 ITGAM NLRP3 CCL5 FPR2 ARHGAP9 CCL1 FOXP3 NCF4 KLRC2 ADRB3 CD5 TNFRSF13B UGT2A1 CSF2RB TLR8 INPP5B CCKBR SPI1 CD247 DNALI1 PDX1 APOE IGLL5 CD80 SELE STAT4 NKX2-2 IL2RB PTGDS MUCL1 CHRM2 CASR CNGB1 PIP IL18RAP CHRM1 CR1 GALR1 KLRC4 OR2W3 GHRH PTPN22 PLA2G12B SLA FCGR2B FGD2 RGS1 SULT1E1 KLRC1 PIK3R5 FLT3 CD226 RGS7 LY86 CCL14 P2RY12 HSD11B1 VSTM1 GZMA C3AR1 CD7 CD3D ITGB2 RXFP1 HTR4 LTA CXCL10 CCL13 CD300LB CXCL13 STAP1 SRGN SIGLEC14 OR3A1 PAX3 CXCL11 CCR8 TAGAP CD84 RSPO1 UGT1A8 PNLIPRP3 GABRA4 TLR10 HRH2 IL2RA ICAM3 VPREB1 CD27 CXCL9 ESRRB CR2 CD48 SFRP4 SELPLG CXCR3 S1PR4 P2RY13 FPR1 BTK C1QB CDH6 CCR6 PLD4 GCGR OASL PRKCB KLRC4-KLRK1 NMBR SUCNR1 DPP4 LAG3 IGF2 IL2RG CATSPERD CCL7 HCST CTSS CSF1R CGA S100A8 ITGAL CYP11B1 GKN2 PLA2G7 CD209 KCNC2 GPR18 PDCD1 CD22 COMP CTLA4 OR4C6 ATP1A4 NR1H4 SIM1 TNFRSF17 IKZF1 MMRN1 GSTM5 IRF8 IL12RB1 CCL25 GSTA3 TRAT1 CD3E MSR1 C5AR1 CCL3 IL5RA SELP FCER2 RLN3 OR3A2 TLR4 KIT OR8D1 CXCR6 FYB1 GPX6 MYBPC2 DEFA6 GBP1 TYROBP P2RX7 KLK3 LIPC ARHGAP15 OGN ALOX5AP TFF2 CD79A FCGR3A PRF1 FCER1G TNFSF13B CCL8 COL2A1 ASCL1 DEFA5 ITGAX VTCN1 UGT2B7 ELANE CALCB HTR5A TLR7 UGT2B11 PDCD1LG2 CD28 CXCR5 IKZF3 TAC1 NTSR1 IL27 CCR2 CLEC5A C1QA GZMB P2RY10 HRG FGB KCNA1 COL8A1 CD4 FXYD2 DNAI2 SIX3 CDH2 FCN3 F13B TFF3 CD2 ALOX15 GLP2R FCGR3B SIGLEC1 RGS18 CCL21 LYZ CYP2F1 TNFRSF1B CCR5 CCR1 WNT1 TREM2 TH IL21R CD40LG PTGER2 PTGIS DOK2 CD14 CYBB OR52N4 GUCA1A SPN CCR4 RSPO2 FCGR2A CD74 JCHAIN PIM2 FGF10 SLA2 CIITA SLAMF1 ITK CD3G CXCL12 CD79B FPR3 SH2D1A MMP8 ITGAD C1QC PIK3CG IL21 TBX21 AZGP1 SIRPG CCL4 DBH MMP7 PRELP GABBR2 FGR KRT2 CRIPTO IGLL1
Column: jcav13p0496s4.xlsx-Sheet1-Unnamed_8
Caption: Supplementary table 4: Degree of correlation network in pan-cancer  Click here for additional data file

Genes (355): IL15RA TUBA3E CCR7 ITGAX CD3E RGS1 PNLIP P2RY13 PLA2G2A CLDN18 NPY5R SELE CCR5 TYMP RXRG SIX3 FASLG SRGN MMP10 IRF4 LCP2 ADIPOQ PLA2G1B CD8A ODAM CSF2 TNFRSF9 C1QC ICAM3 HLA-DRB1 CXCR3 CXCR6 IL21 NEUROG3 ATOH1 PLAU CD38 LYZ LEFTY1 ITGAM MCHR1 CD247 PIK3CG KCNC1 ARHGAP15 COL2A1 CCL8 PTPRC SFRP2 APOC3 P2RY12 MYH6 FGB FCER1G SELPLG NLRP3 CD3D CD69 PRLHR TAGAP TCAP SCTR HRH3 CTSG GPR65 PENK KIRREL3 FCER2 ITGAL SERPINA1 TGFBI ANPEP CCR2 CCL5 POMC PYY CCL21 IL2 SLIT1 CACNG7 PF4 PRF1 FPR1 ITK TLR7 FGF17 SIGLEC14 GAL ONECUT1 CACNG6 ARHGAP9 ITGB2 EMX1 DDC CCR4 MS4A2 HTR1A IL1B UGT2B17 RGS18 MUC2 DEFA5 VCAM1 OR7G2 TNFRSF13B CHGA FCER1A P2RY10 CXCL10 GLI1 CD1C KCNH6 CTSS CD163 CALCA CCL18 CD2 MATN1 NKX2-1 SERPINE1 GABRG2 FGF20 TBX21 ESRRB RAC2 SLAMF6 LHX5 EOMES PTF1A PDCD1LG2 CX3CR1 GBP2 CHRNB2 CCL3 LIN28A CCKAR XCL2 SCG3 IL2RB HOXD12 IL9R CD7 IL7R CSF2RA HOXD13 TLR8 NR0B2 TUBB2B IBSP GSTA2 CEL MMP9 SLA2 CYP2B6 HP GZMA HTR3C APOA2 CCL2 KLRK1 CSF1R F2 BTK MMP8 FCGR3B LUM NPY1R NPHS2 POSTN CCR8 NPHS1 CD300LB IDO1 GSX2 LY96 ALOX5AP IL2RG FGF19 DPYD TRAT1 CXCL9 TYROBP SH2D1A EPHA7 WIF1 OMD DPYSL5 PRLH C1QA HNF4A IL18RAP SPP1 CES5A CD40LG CYSLTR1 PAX4 CD5 IL2RA CCL4 TNFSF13B XCR1 ACTL6B APBB1IP FGF3 CXCL11 CTSK CSF2RB CD14 KLRC1 NEUROD1 FCGR3A ZIC3 SERPINB4 CD300E CLEC5A PTPN22 COL10A1 MMP11 PAX1 F11 FPR2 PLD4 FGG HNF1A NCF4 PRSS3 NEUROG2 CD84 GPX3 HCRT S100A8 IFNG SULT2A1 IRX4 GCG RFX6 CLDN19 HK3 IL15 FGA CD33 EDN3 C1QB CCRL2 GRAP2 SHH FYB1 OTX2 CYP2C18 SLAMF1 CFD CD180 EBI3 SI CXCR2 OPN4 LBP OR56A1 TLR2 OR2M4 FN1 OPRM1 MYOZ2 TLR4 ALOX5 HELT CCL13 CD48 KCNC2 HLA-DRB5 LEFTY2 CD86 NNMT PIK3C2G CD74 IHH CXCL13 TNFRSF17 CYBB NKX6-2 SELL CTLA4 SP8 THBS2 PDX1 KLRC4 OR7G3 CD3G GCGR GNA15 GALR2 COL9A3 SPI1 ADH1B SELENOV FCGR2A FGF10 IL12RB1 FGF4 MMP13 GABRA4 CHRNA4 SFRP5 GZMB ASCL1 LY86 CLPS CCL17 CCL22 HCK LCN2 TREM2 APCS CCR1 GABRA1 COL20A1 C3AR1 FABP4 HAND1 KIRREL2 CCL23 CD244 CSF3R FCGR2B COL11A1 CCL7 HTR3B S100A9 DOK2 GPR83 INSM1 CCL11 FPR3 MATN4 NCF2 ELSPBP1 FGF8 RHOH CCL19 MYH7 SLA GREM1 IL21R NKX2-2 KLRC2 CD80 PRDM14 OR4N2 DOCK2 HTR7 FGF7 CCL20 FOXN4 TREM1 CPS1
Column: jcav13p0496s4.xlsx-Sheet1-Unnamed_10
Caption: Supplementary table 4: Degree of correlation network in pan-cancer  Click here for additional data file

Genes (504): PLA2G7 GPR132 IL2RG IL23A EOMES CCR2 XCR1 RUNX3 DUOX1 SCN2B LGR6 CCL20 GALR3 PIK3C2G ZAP70 CCR1 CCR6 SFRP4 WNT1 AMH UGT1A1 PLCD3 HEPH PTCH2 HK3 CCL13 EPHB1 HCLS1 TPTE2 GPBAR1 PFKFB4 PDCD1 CALB2 LY86 CXCL13 ARHGAP30 CNR2 GDNF CCL23 TNFRSF9 IL23R CD1C GFRA2 SLCO1B3 MYBPC3 PTHLH C1QB DOK2 NELL2 HAVCR2 CEACAM6 GLI1 CYP3A5 PIK3R5 GRPR HLA-DQB1 AGT MYOCD CXCL14 PVALB TLR7 TYROBP CD27 CD4 CTSS AGMAT CP CCRL2 BCO1 ACKR2 BMP5 CCR7 PLEKHO1 CR2 TH VDR AIM2 MUC13 ABAT LGALS9 CXCR4 ADRB3 C1QA PRSS33 IFI30 EGF HPR CASP5 CSF2RB HPGD CCR9 NTF4 PTPN22 APLNR SELL IL7 GLP1R AICDA FOXJ1 ST6GALNAC1 SCNN1G PSAT1 UBASH3A CD74 TFF1 SGPP2 EPHA5 KLRC4-KLRK1 SMC1B TNNI3 FPR3 UGT1A6 P2RY13 C5 USH1G GZMB JCHAIN ODAM CD180 NRTN NRG3 MC4R CD5 GPR55 SULT1E1 ST6GAL1 CXCR3 HCK SPIB HLA-DRB1 CYP2F1 CD3E PLA2G10 C4A GALNT5 COL17A1 CASP1 FGF21 GPX2 FGG FOXP3 ICAM3 VIPR2 IKZF3 MYH2 BMP4 PEX5L CD3D CHST6 TRAT1 RGS20 NKX3-2 GCAT NCF2 ISG20 HLA-DRB5 LTA SI ASPNAT ST6GALNAC2 RYR2 ALB DOK5 GSTM1 PNOC NTRK3 F5 IL12RB1 TF GPC5 CD300E NRG4 KLRC2 APOL1 CTLA4 BLK PROC HS3ST2 UGT1A10 TPM2 CXCL10 PLCE1 GPR65 DHRS9 UGT1A8 CD70 CD28 NPSR1 SLA CD38 TFF3 ACTG2 LCK CD300LB FCGR2B SH2D1A LCP2 PLA2G1B GNGT2 CIITA FGR ARHGAP9 GABBR2 AMY1B ACTA2 NT5C1A SIGLEC1 PCSK9 IL1A PLCB2 CYP2S1 SYCE1 RHOH MMP2 RASGRP2 GFI1 EFNB1 ADRA1B KCNS1 TSLP NOS1 MMP10 PROK1 STRIP2 C8B TP63 S100A9 FCER1A ADM GSTT2 CYP26A1 PIK3CG F13A1 PTPRC CCL8 ITK CYP2C9 CD79A MUC17 CYTH4 SCNN1B SPI1 HCN1 DKK4 XCL1 CD226 NPFFR2 HAO2 NMUR2 ANPEP TAGLN AGRP CSTA KISS1R CCL22 IL1B S1PR4 SMPD3 CD19 MYH6 HS3ST1 CDH2 POU2AF1 PTGER2 RAC2 ALOX5AP MSX2 KCNA7 IRF4 CCL5 USH1C IL22RA1 FABP6 HTR1E CARD11 SDR16C5 IL15 NR1I2 SELP ATP6V0A4 LMOD1 GNMT CXCL3 IL2RB MYH7 HTR1B KERA CSF2 CD40LG MATN4 OR1L8 UTS2R DRD1 TAGAP IGLL5 SARDH CD33 SELPLG TLR10 SLAMF6 S1PR5 OR52N2 OPRK1 DPYSL3 MMP1 DES DOCK2 RAB7B MFAP5 HS3ST6 CD247 TNNC2 HPN CD22 LTB CHRM3 GZMA ARHGAP39 C4BPB ARHGAP15 CCL2 CTNND2 FASN CD7 NRP2 LY96 TP73 F2RL2 CD8B PTAFR OR10AD1 ARTN NEB GZMK FGF23 NRG1 EFNA2 UTS2 MATN3 MYH8 SUCNR1 PHGDH IL10 CD8A PRSS1 PLA2G2A DUOXA2 COL9A3 FGD2 CYP2C18 CCR5 CYBB SLA2 ADH4 CCL18 CD3G GNGT1 FCGR2A CCR4 NRG2 ADORA2B UGT1A9 IL10RA DUOX2 SHC3 SOST TAS2R50 CD79B AOC1 CXCR2 CCL19 OAS2 WNK2 GAMT SIRPG LPAR3 QPRT CXCL9 FCER1G PRKCB SERPINA1 IMPA2 CCKBR CD2 MFAP2 ITGAM OR7A5 SPN GRIN3B PIGR FGB HOGA1 AKR1B10 WNT9B CCL17 GATM TNFSF11 MAP4K1 HVCN1 GRIN1 CES5A GLI2 C3AR1 IL7R FGA NPHS1 SLAMF1 FPR1 ERBB4 IL1R2 AK5 TRAF3IP3 IRX4 CCL3 TNNT1 SIGLEC5 CYP26C1 IRF8 TACR3 MGAM FBN2 ARHGDIG AMY2A TBX21 CDH17 NMU CYP2B6 FGF18 PDE6G CTSV AMHR2 PRELP IL20RB CRP MMP11 UGT1A7 SHH P2RY10 MYPN CCR8 CRIPTO PAX5 FCER2 WNT10A LAG3 GSTA2 IL18RAP CKMT1B NKX2-5 FGF19 IL1RN KLB TNNI2 LGR5 ITGAL P2RY14 GRP HAO1 OPN4 IHH ALDH3A1 MMP7 GNG8 C1QC RAG1 TNFRSF11B CD244 GPR18 AMY2B IRF7 DUOXA1 TCN1 PRSS3 IL9R CFP CD69 KISS1 LCT IRX3 TNFSF9 CEACAM8 SIGLEC15 LYZ CD48 GCNT3 DPYSL5 OR52W1 DNAH11 NCF4 IL24 LEF1 RND1 CATSPERG TFF2 EREG HTR2B TREM2 IFI27 CR1 CXCL5 WNT8B PAX9 CCL21 CDH6
Column: jcav13p0496s4.xlsx-Sheet1-Unnamed_12
Caption: Supplementary table 4: Degree of correlation network in pan-cancer  Click here for additional data file

Genes (563): CCR4 TYMP MYOD1 RASGRP1 BCAN COL19A1 PLN SFTPB HTR2C ENTPD3 KLRD1 VSTM1 GREM1 SERPINE1 KLRB1 APOL1 PITX1 KRT18 CCL7 DNAH8 PIK3R5 UNC5C RAPSN CD7 CCR5 IL10RA BMP5 DCC CD38 CTLA4 C7 CCL22 CD1C GPC3 GBP2 GALNT5 MMP7 LHX8 CP KCND2 CCR7 S1PR4 TNFSF11 PLA2G7 NOG CCR8 LCK PRDM1 PRSS1 GCK TNFRSF8 CD8B PLD4 IL2RA CALCB NPY5R PIK3CG SSTR3 CXCR1 CAMP SKAP1 CFD GPX2 ABI3BP CD28 ADRB1 P2RY13 SRPX2 PNMT CCR3 CD84 MUC2 GABRB3 ZNF365 PAX5 IL18BP MTNR1A IGFBP1 MEFV ICAM3 CD14 CD163 OR5AK2 OR56B1 SPN CD209 TNFSF13B TACR3 HAVCR2 PTGER2 LTF MYO1F WNT9A TNNI2 LGALS9 CXCR4 OR8K5 NPBWR1 CEBPA TAC3 HLA-DQB1 CATSPERD CCL13 PRL GREM2 HTR1B KYNU XCL2 CCL21 C1QA LSP1 HS3ST3B1 AGRP TNFRSF11B CHRNA1 MLN CR2 PIGR IL9R PSTPIP1 ARHGAP25 FCER1G CLEC4M CYSLTR2 CD72 IDO2 NTNG2 ARHGAP9 CYTIP FGF23 NR2E1 PDE6H TSHR FGD2 NR5A1 ZBP1 IL12B SIGLEC11 MYF5 ICAM2 CYP2C8 NCF2 FCN2 OR1E1 CYP1B1 PTGDR CCL23 RSPO3 CD274 LGR5 TREM2 ALOX15 FBP1 FGD3 AMPD1 PTX3 GAD2 PLA2G5 IGF2 COL4A3 AKAP5 CCL19 CXCR5 HTR7 KCNC2 UBASH3A CACNG4 ITGAD LRRC4C FOXP3 ALOX15B CCR9 CACNG2 CLDN16 IL18RAP RHOH PTPN22 IL18R1 SELP PRKCB MYBPC3 CD86 IKZF3 IL10 MYL2 CHST15 HSD3B1 CD1D COL4A4 GABRG3 PLAUR CD48 CSF2 TNFSF10 JAK3 CCL25 AICDA DNAH9 GRIA4 NNMT FOXJ1 ARHGAP30 PTGFR CLEC5A LCT SLN CMPK2 NMNAT2 OR10G2 CD70 SFTPA1 CD74 CYBB C5AR1 PROKR2 APBB1IP NPY GDF6 CD19 CXCL12 TREM1 TNFRSF17 RORC KRT8 UCP1 IL12RB1 PLCG2 FCN1 LAG3 MMRN1 IL1B C4BPA SCTR UGT2B4 BLK CD3E WNT7B MMP9 IL2 CXCL16 IRF8 ITGB2 KISS1 IL27 ATP1A2 C1QC XCR1 CCL5 HLA-G IL15 PLCB2 PLAU LEFTY2 IDO1 HLA-B RGS18 DGKI LY86 CD27 NT5E TNFRSF9 NKX2-1 GALNT15 PROM1 C1QB IGLL5 HS3ST3A1 SERPINA1 IFI30 VCAM1 IL2RG CSF1R SLC32A1 ZAP70 RAC2 GPR18 IL11 CR1 FABP6 NOD2 MYF6 IL2RB HBZ DPP10 SOX2 CCL11 BMP7 EBI3 CARD9 HS3ST2 ABI3 UTS2R NMU PTGIR CD300LB GRIA1 PDPN GPR132 CACNG6 IRS4 SLC11A1 MPO MYO18B FPR2 ARHGAP45 GPR65 CXCR6 BHLHA15 ISG15 HCAR3 C3AR1 XCL1 CFP IL12A NR0B1 ALOX5AP MYL4 PROKR1 SH2D2A NT5DC4 CD4 CACNG3 OR52N2 DNAH5 IFNG CACNA1G CCR6 SYT1 ITGAL IRF1 UTS2 CDH17 P2RY14 OR5AU1 SRGN FPR1 WIF1 CCL8 CDH15 VEGFC IL21 HCLS1 CD80 CCR2 COL10A1 C6 CARD11 FXYD2 ALPP WNT16 HRH3 P2RY6 ITGAM DOCK2 FCGR3A CD180 SPIB CSF2RB GPBAR1 DES PTPN6 HP LIN28A FASLG FLT3 CD3D CD8A CXCL10 TNFRSF13B CLDN19 JCHAIN BDKRB1 TNFRSF18 ALOX5 SELPLG LIF BTK ADCY8 FYB1 WNT1 ITGB7 IGFBP3 SLA SH2D1A INSRR ZBTB32 TACR1 RARRES2 TNFRSF4 TNNC1 CXCL9 SYTL1 HTR3C CD300E SIGLEC6 KLRC1 FGF9 NCR2 CDHR1 SLAMF1 C3 RPS4Y2 LTA GBP1 CD2 SFTPA2 FST ITGA8 CSF2RA PLA2G4D CSF3R HPR ADH1B PIM2 CD69 GPC5 TLR8 TRAT1 CALCR NPS CYP2S1 PDCD1LG2 ELMO1 HLA-DRB5 OR1J4 SH2D1B OR4C6 TYROBP HSD11B1 SECTM1 NLRP4 SERPING1 CSF1 MAP4K1 IL15RA OR1J1 GCH1 BLNK TLR7 SOCS1 CYSLTR1 TNFRSF1B PLIN1 SLA2 GZMB CD40 LYZ TNNT2 CIDEC CNR2 HK3 IRF5 DOK2 CCL4 FGR SIGLEC1 ADIPOQ TMSB4X TNFRSF10A NTSR1 MME SPI1 P2RY10 CD247 MASP1 CCR1 LIPF PRF1 MYL1 ADH4 LIPC SFRP1 OSM ABCC3 UGT2B17 CD79A PDCD1 IL5RA IL7R CD3G UCP2 THBS1 KCNA1 CLDN2 CACNB2 TBX21 CAV3 KCNF1 TLR10 GZMA PYY COL8A1 KCNU1 BIRC3 FPR3 CD40LG ATP1A4 CD244 SELL F5 CHRND IL18 HCK LCP2 SIGLEC15 MYBPC1 CD5 ALDH1A2 CCL1 ADAMTSL1 SYK LTB COL24A1 POU2AF1 CXCL11 DBH CIITA PTPRC ITK GNA14 PTGER4 VAV1 CXCL2 CD79B LPAR5 CCL2 CYP7A1 ANPEP DHRS9 CXCR3 SMOC1 SEMA4D PMCH PNOC LEP DAPP1 INPP5D TAGAP GP1BA KCNA4 KCNA3 PF4 NPY1R CCRL2 EPHB2 IKZF1 IL21R GATA3 EPHA7 HLA-DRB1 GPR83 NGEF CXCL13 ARG1 VSIG4 OR52N4 TNFSF8 HTR3A SIGLEC14 KLK3 PTAFR NCF4 FCGR3B
Column: jcav13p0496s4.xlsx-Sheet1-Unnamed_14
Caption: Supplementary table 4: Degree of correlation network in pan-cancer  Click here for additional data file

Genes (700): ALOX5AP OR56B1 IL17A MT2A KCNE2 CFD ACTG2 CD3E PNOC IGLL5 WNT3A NRCAM BIRC3 CD4 C4B MYLK3 LCP2 CCL25 IL9R OR2T3 HLA-DRB5 SPN BIN2 CD1D LCE1E GNG7 CCKAR SLIT3 HP APOA1 MYCN CXCR3 KRT1 SNAP25 ARHGAP30 KCNV1 MADCAM1 HSD3B2 OR1J2 DRD1 RELN IL22RA2 CALML5 CD69 SYT1 GSX1 TREM1 VEGFD GRM8 PROK1 DACH2 CD300E CD33 CPS1 HCK SFRP1 DAZ1 ABI3BP KCNA4 ARHGAP9 FCER2 CD274 MARCO OR2L5 C1QC CASP1 FASLG PLA2G5 IL2 HSPB7 PLIN1 CLEC5A KCNIP1 CD86 CTSG IGLL1 CYSLTR1 ARHGEF6 PDCD1 HRH3 COL4A6 SH2D1A LGR6 LDB3 CER1 INSM1 SLIT1 CCKBR SPTBN5 C6 OSM AIM2 GFRA1 PLA2G2A CHRDL1 C3AR1 CYP3A4 LY86 GPC3 P2RY10 MAFA CNTFR GABRA1 FLT3 APOE GRIA2 CACNG7 IGF2 GCNT4 HCST TPM2 KCNH6 ADH1B STAT4 CD38 ALDH1A2 ZAP70 TNC MMP1 BMP7 CXCL13 ITGAX EYA1 RAB3C RORB MMP10 TAGAP LEFTY2 HSD11B1 WNT11 SELPLG PDCD1LG2 RASGRP1 IL2RA LTB KRT2 IGF1 NPY5R BTK CD27 IL22 PPP1R3C PLA2G7 S100A9 TLL1 SLC22A2 TACR2 KCNK2 ECM1 CDH9 IL1RN CRP C1QB IL12B RBP1 IL2RB HCLS1 NKPD1 GREM1 COL23A1 CD3G PTAFR ARHGAP15 HLA-DQB1 CNR1 CCR5 C8B IL1B WIPF2 NKX6-2 ITGA8 EBI3 PDE6G GNAT1 CD226 ASCL1 ATP4A CCL7 ADH4 CYSLTR2 PPP1R12B NTRK2 C1R CDH12 OR52H1 DLX4 KCNH2 GCNT3 CIDEC IL12RB1 GHRL APOA5 CD244 KRT10 CD1C CXCL10 FABP4 PTGER2 KCNK10 ITGAD KCNMA1 CIITA RGS18 GYS2 SERPINE1 GRIN2A DES OR4C6 RSPO1 PLXNA4 IL18RAP CXCL9 COL9A3 CCL8 CACNG4 PDILT CD14 UNC13A RGS10 MMP3 TREM2 TRPV6 CCL5 SIGLEC14 CYP7B1 DPYD CCR6 NPSR1 MYBPC1 CLDN18 ITGB2 FCGR2A GDF6 NEUROD1 CALCA TFF2 CCR8 NKX2-2 RSPO4 MYL9 TNFRSF9 FZD10 CCL4 MTTP DBX1 ZIC2 ANGPT2 CDC6 IDO1 KCNH7 GSX2 PRKCB CCR4 NNMT GRM4 TNFSF13B GPAT2 SDC1 GSTM5 NLRP1 LEP SHH FGF4 XCL2 VSTM1 S1PR4 KCNG1 CR2 HRH2 HDC IFNG NMUR2 ERBB2 CD180 SRGN CHRM2 PLA2G1B HPSE2 LHX3 FMO2 C1QA IRS4 FYB1 CD8A INHBB FGF6 CD74 EOMES HCN1 UTS2 POU2AF1 MFAP5 FGF7 ESR1 PIK3CG FPR1 IL5RA MSR1 ABI3 FGD2 AXIN2 CHRNA4 NTRK1 CCR7 CHRNB2 TLR8 CR1 FPR3 HTR1A TNNT3 GZMA ENTPD2 COL14A1 CD70 GREM2 RGS1 KREMEN2 RDH8 PPP1R14A CCR1 REG3G LTF BSN UNCX IL24 SOX2 SH3GL2 APBB1IP BMPR1B GNG4 S100A8 OR1Q1 NKX2-5 PTPRC SCGB3A2 MUC16 PIK3R5 CTNNA3 SPIB ARHGAP6 KCNA1 JAM2 PLA2G4A SPAG6 DLX6 PTGFR TNS1 HTR5A HOXD11 ADH1A ADCYAP1 PPBP CYP2C9 NLRP3 CD28 ADRA2A ALOX15B MAPK8IP1 CD40LG CCL17 GCG MEFV KCNQ2 DOK2 PHOX2B HOXD12 UBASH3A RXFP3 PGR PNPLA7 ASPA ACKR4 ANPEP RASGRP2 GALNT14 CXCR5 FGFRL1 S100B MEOX1 DLX5 TAS2R60 NPR1 CSF2RA GPR119 MME SLAMF1 MATK NPY1R C8A GFRA3 CSF3R CD22 CHRD CD79A OR4D6 SLC26A3 DOCK2 FXYD4 GKN2 LYZ IL10RA ARHGAP20 OR1J4 CD84 PITX2 P2RY6 FGF2 FOXL2 CLGN SYPL2 ENTPD3 CCL19 PDE1B MYLK DAB1 PAX1 SLC2A5 OR52K2 SIGLEC1 SEMA6D TAGLN UGT1A1 IL21 DPYSL5 GZMB IL21R WIF1 MSX2 C5AR1 OPRD1 ACTN2 CD3D CLMP TNNI2 IDO2 GABRA3 HSPB8 FOXJ1 CCL13 ARHGAP25 EFEMP1 CTNNA2 CSF2 CALB1 RGMA RSPO3 ADH7 HTR2C ST6GALNAC1 FCGR2B KCNA3 PDIA2 ELANE KCNMB1 PTGER3 ENTPD8 HS3ST6 STRA6 KCNQ5 IGFBP1 GPR55 ITGAL TLR7 P2RY12 IFNL2 ADIPOQ FCER1G OR52N4 C7 CLDN17 FCGR3A JAML IL6R CD19 DACH1 MYOCD F13A1 CAV1 KCNK4 CCL1 TGM3 NMNAT3 CYP17A1 KLRB1 LBP PENK PDE7B CFC1 TYROBP OTC IRF4 ADRB3 SIGLEC5 ADRA2C CYP1B1 ADRB2 KCNC1 SLA HES6 ITGA4 PIK3C2G UGT2B17 PLA2G2F CCL23 RPE65 CSF2RB HRH4 CHGA MAP4K1 GH1 JCHAIN IL6 UGT2B4 CXCL11 ICAM1 DNM1 TNFRSF17 FOXH1 RHOH HK3 CCL22 ACE2 GFRA2 QRFPR BMP5 CAMK2B HTR7 GLIPR2 TUBB6 COMMD3-BMI1 PCK1 HPGDS ATP1A2 ADAM28 TNFRSF13B PCSK1 GPR65 SP7 HCAR3 SCTR CD163 ADH6 GALR1 BLK BAMBI ZBTB16 CNR2 IKZF3 RET PROK2 HLA-DRB1 CD80 APOL1 PFN2 SST ADCYAP1R1 PTGIS PYGM CD48 HPGD RGS7 CRIPTO SELL SERPINB13 APOA2 CD209 BLNK FGF10 GALNT8 ALOX15 OASL CD247 MUC17 LTA IL2RG LMOD1 CCL3 HTR3D HCAR2 GABRA5 OR3A2 VPREB1 UROC1 EPOR AMPD1 CD36 STAP1 KCNA5 NTSR1 CLEC2D TYMP TBX21 ATP4B LCE1D PSMA8 ANXA1 CD79B FCGR3B RARA CMA1 FFAR1 IRX6 NKD1 CYP2C18 HAND2 RSPO2 POU4F1 P2RY14 FGF19 FST COL19A1 DSCAM KLRC4-KLRK1 MUC21 LAG3 GAS1 MS4A2 CXCR6 P2RY13 VCAM1 GBP1 ANGPTL4 MMRN1 GAST CSF1R GPC5 ICAM3 IL7R ALDOB MYOZ2 DLX2 WIPF1 APOC3 OR13F1 AMDHD1 PTPN22 IKZF1 BMX CD2 NOS2 PRL GJA3 FCER1A TNFSF10 RIC3 CXCR2 HCN2 CCL14 MMP7 TUBB2B CDH2 SCG3 SPI1 ITGAM CPLX2 CCL21 SORBS1 DKK1 RIMS2 TLR6 DAZL FAM170A FGB TNFRSF11B GNGT2 KCNS2 PPY TLR1 SULT2A1 GALNT15 RIMS1 CD300LB SELP CCR2 TUBB1 HTR1E GPD1 SLC2A2 ARTN GHR ABCB1 FXYD1 CASR QRFP GATA4 TFF1 SLA2 DAPP1 MYH11 ZIC1 ITK GBP2 SIGLEC6 TRAT1 XCR1 CCL18 ACTA2 FPR2 HTR3E GPR18
Column: jcav13p0496s4.xlsx-Sheet1-Unnamed_16
Caption: Supplementary table 4: Degree of correlation network in pan-cancer  Click here for additional data file

Paper: PMC8771530 (part 1 of 4)
